Paper: PMC5382486
Gene lists read by software from the paper's tables and supplementary files (Rummagene). Names were converted to human gene symbols, whatever the organism studied; row order is not kept.

Column: 12864_2017_Article_3673.nxml--Gene_symbol
Caption: and low fertility sires, analysis of DMRs was performed. The DMRs width ranged from 2**5**  MBD-Seq identification of DMRs located within genes identified at a FDR of 10%Start siteEnriched in high fertility siresMMP2PLEX2LOC100848700NXPH1EML6PIP4K2AC5H22orf23CTCFAGBL4MAGI1ST8SIA1ANO6AAK1LOC100848495PKHD1FGD4Enriched in low fertility siresZFYVE28KCNK4LOC100296550USP40ASPDHNANOS2
Genes (33): DDT, RPS20, BDP1, TFB2M, ATP6V0E1, MEPCE, PHF14, HCFC1R1, SLC16A7, SMC4, AKAP9, SREK1, SLC25A14, RPS27, HMGN5, EEA1, ALKBH2, CYCS, GADD45A, APOM, RPS11, SFXN4, NDUFA1, SURF2, CCDC186, POLL, PSMA1, EBP, ANKRD12, GABARAP, NOL7, TMSB10, SKIC3

Column: 12864_2017_Article_3673.nxml--Gene
Genes (17): FGD4, NANOS2, ZFYVE28, MAGI1, EML6, ANO6, KCNK4, ASPDH, ST8SIA1, PIP4K2A, USP40, MMP2, AAK1, PKHD1, CTCF, AGBL4, NXPH1
